Paper: PMC7345912
Source: Rummagene, which extracts columns of genes from supplementary tables. Genes are given as human symbols even where the study used another organism, and not in the table's order.

Column: BMRI2020-4256301.nxml--Gene_name
Caption: Supplementary file 6. We analyzed and discussed a few representative candidates as listed in **Table 1**  Representative candidate of COVID-19 infection-related human genesUBL4AGNB1UMPSPOTEFUBL4BUBBP4PARK2PTPN11SCOC
Genes (8): POTEF, UBL4B, GNB1, PTPN11, SCOC, UMPS, UBL4A, PRKN
